Source: Rummagene, which extracts columns of genes from supplementary tables. Genes are given as human symbols even where the study used another organism, and not in the table's order.

Genes (19): A2M ACAN ANXA1 ASPN BIN1 EGFR HDGF HIF1A IGFBP5 IGFBP7 INHBA LGALS1 LIMS2 MAP3K2 NREP PTN SERPINF1 SERPINH1 TNFAIP6
Column: eplasty10e24.nxml--Official_gene_symbol
Caption: A statistically significant (P < .0**5**)  Significant upregulation/downregulationOfficial gene symbolA2MACANANXA1ASPNC5ORF13EGFRHDGFHIF1AIGFBP5IGFBP7INHBALGALS1PTNSERPINF1SERPINH1TNFAIP6MAP3K2LIMS2BIN1

Genes (18): A2M ACAN ANXA1 ASPN BIN1 EGFR HDGF HIF1A IGFBP5 IGFBP7 INHBA LGALS1 LIMS2 MAP3K2 PTN SERPINF1 SERPINH1 TNFAIP6
Column: eplasty10e24.nxml--Unnamed_0

Paper: PMC2851107
